Paper: PMC7933519 (part 4 of 7)
Gene lists read by software from the paper's tables and supplementary files (Rummagene). Names were converted to human gene symbols, whatever the organism studied; row order is not kept.

Column: Table_1.XLSX-1f-Unnamed_2
Caption: and ST trials, identified a list of 7,612 significantly differentially methylated CpG positions (DMP’s) (**Supplementary Table 1a**)  Click here for additional data file
Genes (382): KCNA3 EPHA2 CDC14A FARP1 IFT140 CACNG4 NCK2 PTGS2 HTR2C GABRB1 KCNB2 NTRK3 GRID1 CACNG2 CANX UNC13A CACNA1F BACE1 MYO3B MAPK10 IL1RAPL1 NTF3 PTPRK ACTR2 AKAP9 GRIK5 AHCYL2 SYT10 DDC TENM4 KIFAP3 CRIPT SYT4 GDI1 RBFOX3 KCNC1 SNAP25 GABBR2 CYP46A1 CNTNAP2 KLHL20 FLOT2 VDAC2 SV2B CDKL5 NSMF CYFIP1 PLPPR4 NLGN4X APP RIMS4 GRIN2D IGSF21 RGS10 FGF13 PTPRS ICA1 EPHB4 GABRB3 EPB41L3 PTPN9 SHISA9 BCL2L1 ZDHHC17 RGS2 KCNAB2 BRINP2 PARD3 ATP8A2 USP8 UNC5C DRP2 SAMD4A FCHO2 DAB2IP GRIK4 ADGRL2 PPP3CA ALS2 PDE1C CHRM3 CALB1 CAPN2 SEMA4C AGFG1 SLC6A5 BCL11B STX4 PTPRF NEXN PRR12 SLC1A7 FOS DLG5 PCDH9 PRKN CIB1 SNX9 ATXN10 PDE2A DLGAP1 ADCYAP1 PTK2B URI1 MINK1 KIF5A ADA ANK3 GPER1 MPST RGS17 RAP1GAP2 USH1C AKAP12 TRIM3 PRKAA2 CHAT GOT2 NRXN1 RHOC RTN4R TSPEAR SLC6A12 ATCAY ABR GNAS WHRN PHAF1 CTBP1 DNM2 RPS19 ITGA8 ERC2 RIMS1 HCFC1 GAK KCNK1 ROBO3 NLGN4Y PDE10A NRP2 SLC18A3 SNPH KCNK2 SMO GPX1 RASGRF1 CHRNB1 CTNNA2 FLNA DCC SHANK2 DYNC1H1 GNAZ ATP8B1 MYO1D MAX CTNND2 TAOK2 ARHGAP44 NDN ADGRV1 GRM4 CLN8 STX7 DOC2B DROSHA TENM2 DLG1 BSN NPY5R SNCB ROR1 DCTN2 CAMK2B GRIK3 CACNA1C INPP5F MACO1 EPHB2 MAP1B DOC2A SIPA1L1 SYNDIG1 HPCA MCTP1 KCNN1 SCN8A GNB5 PDZD11 SYP SYN2 MARK1 MYRIP RAB5B PDE4B PAFAH1B1 CPEB1 MME CAPRIN1 BNIP3 RACK1 RDH12 CACYBP SEMA6A SLC6A1 CADPS MAP2K4 GABRA3 OR10H2 SMARCA2 SNAP47 TSC1 CYTH2 ARID1B RARA DAB1 PDE6B NPHP4 PTPRN2 DLGAP2 KCNN3 MAGI2 BRINP1 PRKCZ RGS12 KIF1B PDLIM5 SLC30A3 NGEF DTNBP1 ITGA4 SYNGR3 ATP2B2 GLDN RPS27 LRP2 CNTF KCNH1 SARM1 HIP1 MAPT MYO5A OPA1 PPP1R1B BSG HTR2A GRM5 PCDH8 SLITRK3 ADCY9 NPHP1 IGSF9B BAG2 MYCBP2 SYNJ2 NPTX2 SGTA GABBR1 RASGRP2 BAIAP2 DRD4 KCNJ3 DGKZ TMPRSS5 SOD1 GJC2 SH3KBP1 SORCS2 BLOC1S6 DNAJC6 NEURL1 RPTOR ACAD9 BLOC1S1 STMN2 CPE EEF2K MYH10 VAMP4 CAP2 ZFYVE27 GABRR1 RIMS3 RCVRN GHRL BCL11A SPTBN2 SYN3 CHRM2 NAV1 SIAH2 CTTNBP2 PREX1 COPS4 LOXHD1 NRCAM RIC3 NTNG1 ADGRB1 KCTD8 STX1A DCTN1 TENM3 IDO1 TRAK2 ZPR1 TIMP2 DSCAML1 CACNA1D CADPS2 GRK4 RTN4RL2 KCNA2 PRKCG PACSIN1 GPHN DLG2 GNAI2 ADAM10 ASIC2 SEZ6L ESPN IFT122 TAMALIN ERMN PKP4 SNAP91 PDC HNRNPH2 BECN1 DOCK10 SSH1 PHF10 ARPC3 AUTS2 CDK5R2 EFNB3 TRPM2 PPP1R9A KIRREL1 RAB21 SPTBN5 NTRK2 SYNJ1 WDFY3 EPHA4 MYO10 DST SCN2A SCN11A MPP2 NLGN1 PHLPP1 LRP1 RPL6 CACNA1B BAALC CPEB4 DNER TMEM108 MYO9A VTI1A SCN5A COPS5 HTR4 RPS13 ALCAM UBXN1 SYT12 SYNPR AGO2 GLRX2 GRIA4 CLSTN1 MIB1 BDNF PCSK2 ABCA4 RBM3 BRSK2 IQCB1

Column: Table_1.XLSX-1g-Unnamed_2
Caption: and ST trials, identified a list of 7,612 significantly differentially methylated CpG positions (DMP’s) (**Supplementary Table 1a**)  Click here for additional data file
Genes (899): VIRMA CACNA2D2 GJB6 PTPRZ1 CASP9 HES5 TRIM45 MDM2 DUSP6 CST6 AGPAT2 THRB SEC24B IGSF3 PROK1 NSD2 PPP3CA IFT140 TYMS PRKCZ CREB3L1 BCOR KIF2A KRT16 ATP8B1 TXNRD3 BICD1 WARS1 LHX1 MAX TAOK2 ITGA4 MEST HLF CASZ1 PTPRG CUX1 MYEF2 S1PR1 RICTOR JAM3 PIWIL1 VPS33A ZFPM1 CLEC5A EIF2B3 LRP2 WHRN MYORG SPAG6 COPS3 SIDT2 ILDR2 TRAK2 COL4A4 GPR161 LAMA1 GLI3 PLEKHB1 NTNG1 CNTNAP2 PREX1 UGDH EGFL8 TMEM108 ADAMTS1 HOXA5 FZR1 ADAM10 AURKB HOXB3 APOLD1 SYNGR3 EPB41L3 DLL4 ZFAT LAMC3 BNIP3 DAB2IP BICC1 POC1A CREG1 CNMD ANXA7 SOHLH1 CHD5 PLXNA2 DSCAML1 DOCK10 GDF7 PRICKLE1 CYLD LCP1 SDK1 ACVR1B B4GALT6 LEPR CDH15 TSC1 SCN2A SKI ALS2 COMP FGFR4 CALB1 MSGN1 SLITRK6 MMP14 PCDH1 GTF2IRD1 SNX2 LRRK1 TOLLIP GON4L CCBE1 PDE6B ARHGAP22 HIPK2 WDR35 NAV2 SAV1 KLHL6 RARA EZR DCTN1 ERMN ONECUT1 PLXNA4 OCA2 GNA12 ANK3 ADCY9 FOXN3 NCK2 GLRX2 NKX3-1 CIB1 GAB1 CDH4 POU4F2 GADD45B IGF2R NUP107 ZMPSTE24 PLEKHA1 BZW2 AVPR1A OXCT1 LAMB3 ARB2A MACROD2 BCL2 VCAN SLC26A5 SND1 VIL1 TREX1 NEUROG3 FLOT2 SMOC1 EXPH5 TCF7L2 MAD1L1 AKAP13 ARHGAP26 CRIM1 COL9A2 TGFBR2 HPCA TPM1 ETV3 ATP8A2 DIP2A SHROOM4 LPIN1 KCNQ4 PROX2 RFX4 KCNK2 TPRA1 SPTBN2 LEP ADAM17 FERMT3 SSBP3 DDIT3 BTBD3 RARB FLG2 ADAMTS6 FIS1 SPAG16 MEIG1 PLA2R1 PCID2 OSR1 ALPK2 SMYD3 HYDIN SELENOM UNC13A FBN2 SDK2 ALX4 GLIS1 PRDM13 BCHE WNT2B MEX3C FGFR1 NPHP4 FZD6 KCNQ1 SMTN MMP20 GAS7 EPHA2 NR5A2 SHC4 CTNNBIP1 KCNC1 COL23A1 SALL1 SNRK SMARCA2 PRDX1 NR2C2 BECN1 IGFBP5 C5AR1 RTN4RL2 TIRAP RAPGEF1 CELF1 PTPRB DRP2 BRIP1 CNTF SPART LMOD2 DTNBP1 PACSIN1 ANKRD11 BNC2 SLC12A6 MSH2 LY9 FOXK1 LSR ADGRB1 AUTS2 TBPL1 TSPO GFRA1 CCDC40 USH1C EOMES RC3H1 JRKL RPS7 NTN3 GLI2 LMNA GPR149 SNAI2 PADI4 SLITRK2 SIAH2 PTPN14 PARD3 EMX1 L3MBTL1 ABR DYSF GPX1 CCDC47 STAB2 HNRNPD PTPRS KLF7 VCL NOX4 VEGFA MED12 MAGI2 DSG2 ARHGEF28 ALCAM BMP5 CTTNBP2 CCHCR1 XRN2 LEMD3 NAB2 USP22 UNC5C CHEK2 WTAP ZMIZ1 EDA CITED1 PTGIS RBM47 CD81 PRKCA PDS5B POLR2E CIBAR1 TMEM126A SATB2 RIPK4 SEZ6L MITF ZNF830 CSNK2B DKK1 CDX4 CEBPG ARHGEF26 HEXB NEURL1 MYT1L PAX2 SPTLC2 ZNF521 SCN8A MINK1 ROR1 SLC12A5 RGS2 FNIP1 CD34 ICAM1 ZFP36L1 VSX1 ASXL1 ZDHHC16 SPATA16 ALK HIRA CPAMD8 PITX1 GCLM SPDYA MAP2K4 PCDHB12 RPS19 LGALS3 ETV6 SPATA2 STK4 UGCG ITGA8 MARVELD2 SMG9 WDFY3 PCDH8 PAX6 IGSF9B ADA DNMT3A TLL1 FMN1 ARNT2 CDK13 FGF18 REN SYNJ2 HNRNPAB SEC24D DYM CHRM3 PSMB11 ZPR1 COL18A1 G2E3 CTHRC1 ARCN1 TNFRSF11B BTBD2 UNK EFNB3 LHX6 TRERF1 ADARB1 PRKN NTRK3 YWHAQ IDH1 FOXP1 SUPT6H EPHB2 ACAN MYO5A RSPO2 DIAPH2 LRP1 ADM2 KCNA2 MAP1B ETV2 OPA1 COL14A1 GATA1 INTU TFAP2A FARP2 EFNA4 SNPH CIAO3 EN1 TAB2 NINJ2 SYNJ1 HIVEP3 PBX3 PHF10 ARID5B TNFRSF13B EPC1 PAFAH1B1 CYP19A1 NUDCD2 CNOT2 NFATC1 CHRDL2 WNT7B SSH2 GRIN2D TRAPPC2 SOX5 FOXQ1 IGF2BP3 CHODL HES1 INHBB PLXNA3 CYFIP1 MBTD1 HOXB13 IGSF21 CDKN2B PAX3 UBE3A DSP MMP9 IRF1 ANPEP HSD17B2 NELL1 BIK BCAP29 IARS1 CLCN2 ONECUT3 SUV39H2 ATP11A TESC ESR1 SOX15 CYP46A1 TENM4 SIM1 PRPSAP2 SSH1 PRKRA NLGN4X CFAP69 KIAA1217 CHRM2 ATP5PF ZEB1 TRIO SLIT3 GATA5 CCND1 CTNNA2 PGM3 MME SYP ENC1 LTBP1 NKX6-2 GNPAT COL25A1 MMP2 PGK1 NSDHL PSMB8 DOCK11 PLCE1 SOBP MYOM2 ALDH3A1 PHLDA3 HOXD1 TMEM107 PPP1R16B ST14 NPY5R BCL11B PXN SPRR1B NKX2-1 NOTCH1 CCNB1IP1 POU2F3 AGGF1 MMP13 WDR77 CYP26A1 RORC CAV1 PIK3R1 DNAH11 FREM2 OSTN TFEB MFHAS1 BRDT COL4A1 EBF3 DLG1 MAEL LELP1 BRSK2 UTF1 LPCAT1 PLXNA1 AKT3 KDM2B LOXL2 ZIC2 ADAMTS3 ZFHX3 DDX41 COL20A1 SALL3 POU2F2 MEIS2 PRKAR1A POMK TFDP1 RBM19 DNASE2 ATP2B2 CACNA1C EPHB4 DNAAF11 TTC39C LUM KIF26A NKD1 FSTL4 HOOK1 SORBS2 GNAS NLGN1 NTF3 MACO1 EED RASSF2 GABRB1 HSF1 MYLK E2F4 ARID1B DLG5 PPP1R9A SNRNP200 DNER SEMA5A SEC63 TENM2 CTNND2 APP EPHA4 MAPT GFI1 MGMT RAI1 LAMB1 PTPRF KCNAB2 PPP2R3A VSTM2A TRIM3 HYAL1 MAP4K4 ITGB4 BCCIP TLE3 CD19 WDR74 COL5A1 TRPC4AP PCDHB3 HOXD10 MYH10 ZNF423 ATF2 COL11A2 DYNC2I1 MDK CYB5R4 GHRL TSHZ1 PABPC4 NPHS2 PTPN18 TMOD3 NPR3 COL8A1 HAPLN1 MECOM TMEM88 ZNF219 HSD11B1 UNC79 CAPN2 FAT1 FGF14 NASP TTLL5 BSG CASP2 EGFLAM PCDHA6 LAMC1 NEBL ARSL PRL MPST TSSK1B EBF4 DDC ADGRL2 VAV2 PAPPA2 ADAM19 PHEX PTPN12 HIP1 PAX7 PER2 NUDT21 ATP2C1 ECE1 PRDM16 SLC38A10 PCSK2 DOC2A IFT172 ANO6 TMEM204 SHANK2 KNL1 NPHP1 RADIL FARP1 ETS1 PTCD2 SEMA3F POLR2C BTBD1 RAI14 CAP2 FMN2 LFNG SEMA4C ATXN10 OTUD7B DHX9 MIGA2 SYT4 PLVAP HOXC4 KCNH1 HEG1 JARID2 NCKAP1 ERF DAAM2 COL4A2 POLR2F ZPBP2 NME5 PDX1 SUCO RTN4R DCC A2M PTK2B FTO TNS3 IFT122 HELLS NDN DLC1 LBH PLCG1 RBFOX1 EFEMP1 PATZ1 TDRD9 LHX8 ADAR TRAPPC9 ITGA6 SCN5A CCDC154 INSC TFIP11 KRT9 DNM2 HOOK3 BAIAP2 PKP2 CHD7 ZDHHC21 GCM1 ARFRP1 AGT BDNF TIMP2 KALRN SPO11 RYR2 ABLIM1 MYCBP2 ANGPT2 NRP2 PDE2A FEM1B PPAT IFT25 TET1 LTBR USP7 MYO3B FNDC3A CNTFR ASF1A BCL2L1 MED27 DGKD FRAS1 EPAS1 FGF11 POLR2D TSPEAR FGF13 DNAH1 ATIC USP1 TRPM1 HERC1 MSI2 CMIP NTRK2 COL19A1 PTGS2 CACYBP SMO PLXND1 IQCE RBFOX2 ELP3 UBE2V1 FEZF2 GNB4 KIF26B EPOR FOS COL5A2 DNAJB6 EYA2 IGSF22 AGFG1 CBY1 LHX5 SLC2A1 NR2E3 NOBOX RPL10 ADAMTS5 MDM4 VENTX CHRNB1 PLXNB2 ADCYAP1 PIWIL4 LRP5 RBM45 HDAC4 RYK KIF18A NRCAM C1QTNF5 HDAC7 SFRP5 RDH10 ADAMTS2 PLPPR4 ASIC2 PHACTR1 SLITRK3 TENM3 VSIG1 ASXL3 EXT1 SEMA3E SOD1 GAB3 TACC1 WT1 CANX MBD2 SEMA6A RBFOX3 LBX1 MEGF11 MYO1E CPE IER2 TIGAR ITGB8 TCF23 MRAS ADGRV1 UNC45A MAP3K4 PPP3CB USP13 CHERP SNTG2 SIX3 FLNA NAV1 DUSP10 SCTR CDK5R2 RHOH ATM PARP1 CITED2 GABRB3 CDK6 HTR2A TP73 PRKACB COL8A2 G6PC1 HNF1A RYBP NBL1 FOXN4 CAMSAP3 DAB1 AKT1 GJC2 ADGRB3 BCL6 SOX4 BIRC2 HTRA1 COL9A3 SDF4 CELSR1 MYO1D COLEC11 IL1RAPL1 CTBP1 TRPM2 TCF7 MIB1 PDLIM5 TLL2 ATXN1 PSAPL1 RACK1 MESD WNT3 EYA4 CLN8 COL6A2 FOXD1 NTN4 SYNE1 PDGFD MDGA1 FZD7 SPARC MYO9A KLK6 HHAT DHX35 ALOXE3 DAB2

Column: Table_1.XLSX-1h-Unnamed_2
Caption: and ST trials, identified a list of 7,612 significantly differentially methylated CpG positions (DMP’s) (**Supplementary Table 1a**)  Click here for additional data file
Genes (938): NLRP1 DHX9 TLL2 TCF7L2 ALS2CL ACADL SOD1 GJA10 EP400 HOOK1 SMARCAD1 PTCD2 PAX6 HAUS4 COL6A2 LAMA1 CDC14A TICAM2 DAB2 SPAM1 BCOR SNAP47 WIPI2 BANF2 HNRNPA2B1 SPAG16 NLGN4Y ATP5PF RCBTB1 TTC39C ABLIM1 LMOD2 LIPC DNAJB13 VTI1A HJURP RPL10 RBM5 EPN2 DNER CBY1 PLEKHA1 PARD3 ST14 ADAR DSP BLOC1S6 RFX4 TADA2A ABLIM2 CHD7 CTRB1 BRSK2 DYSF RBFOX2 GRM5 IDH1 ITGA8 CDC42EP3 NTNG1 ADAMTS3 ITGA6 SLC18A3 ZNF462 KCNF1 BDNF CCP110 MMP2 DCTN1 LOXL2 TENT4A KIF11 ACTR2 USH1C E2F4 KIFAP3 NLGN1 FMN2 ITGB4 PIK3C2A ATP5MC2 COL4A4 TJAP1 TDRD9 ATL3 EFHD1 MYOM2 EZR AP1M1 PRKCA CIB1 CTSS SPATA18 ACAD9 KCNB2 SETMAR HDGFL3 SART1 SKI HELLS PDCD6IP TBL1X FBLN2 DTNBP1 PADI4 CHEK2 HTRA1 FMN1 FBXW8 PROX2 HEG1 IFT25 VILL TAPBP ICAM1 KIRREL1 PLS1 INTU DLG2 MMP20 JADE1 KIF24 NSFL1C PRDM16 AGO2 PNPLA2 MSL3 KCTD21 UNK SNCB OLFML2A SIN3B SNX2 MCTS1 EPRS1 PCGF3 VPS41 PDLIM5 IFT172 ARHGEF10 TUBB LSR PCID2 ASXL1 PLPPR4 ZMIZ1 KCNA3 BOD1 ADCYAP1 TTLL6 HDAC7 HOOK3 ATP9A HYDIN BSN MBTD1 EIF3D CAND2 ALOX5AP LIMCH1 ABRAXAS1 UGCG KDM2B RTTN GPHN ACOX3 LLGL2 COL4A5 WT1 MMP13 SLC6A1 GCLM WNT3 CIAO3 NDUFA11 DDO MIGA2 DNAH8 DSG2 PAX7 PLSCR3 SIK3 NEURL1 EPC1 UVRAG C5AR1 SNAP25 SMC4 TMEM126B AURKB SNAI2 CNTNAP2 DNMT3A GTF2E1 EDC3 DOCK1 POC1A PSIP1 PLXNB2 RASEF MYO9A KCNA2 NPHS2 CLVS1 ERN2 ACTR3B ZNF830 COL8A2 UBTF SNU13 IKBKB SYCE1L FERMT1 EIF3F SIPA1L1 BRIP1 POLA2 RICTOR PPL MBD2 KIF23 TLK1 SPICE1 UBE2D3 SEMA5A ANO3 MRPS25 BCCIP ELP3 TBPL1 SLITRK2 SEMA6A EPS15L1 SHROOM4 FAF2 PREX1 PTPRK HES5 USP39 ARPC3 PPP1R9A TLL1 ALS2 PARD6G FCHO2 KRT9 TEN1 SYNJ2 MAP4K4 NCK1 CHD1L NAV2 DKK1 SHANK2 SPECC1 EPAS1 C1QTNF5 SPTBN5 BRDT EYA2 ITGB8 VAPB PLSCR1 ZFYVE27 EPB41L1 STX1A MRPL24 PIWIL1 MAEL CCNB1IP1 USP7 LAMB3 THSD4 VPS54 WNT7B PRPF19 RPTOR LEMD3 RPS19 PXN TENM4 SYT4 EPHB2 H4C7 KNL1 RADIL CDH4 MDM4 AUTS2 COL11A2 ABR EPB41L4A SORBS2 DMKN CPAP CLDN9 RIMS1 PACSIN1 CCNE1 IL1RAPL1 KIF18A BNIP3 DDIT3 NDUFA6 CORO1B SSH2 NAV1 KALRN ABCC4 GRB7 FGD5 EED DYNC1H1 GAPDH S1PR1 PRKAR1A IGF2R RPS27 NCOR1 CCSER2 COL23A1 FBN2 PKP4 FUNDC2 TBCK SEC31A KDM3B NPHP4 SKAP1 DOCK10 ITGA4 KIF20A FARP2 SYP TET3 GALNT11 SURF4 ZPR1 NTN3 KCTD5 PEX11B KCNC1 SUPT3H HSD17B10 CIBAR1 GPER1 EPB41L3 KLF7 HERC1 GEMIN6 FGF13 PTPA SMTN ZMPSTE24 FAS TSNARE1 KLK2 UBR2 ZPBP2 DYNC2I1 CELF5 GABARAPL2 ZRANB3 ATF2 FIS1 MYH10 EIF2S3 ANO6 MICAL3 CHRM2 BIRC2 WRAP73 MMP9 BAZ1A A2M GABPB1 GEMIN4 DLG5 MAP7D3 PTPN1 MACF1 PPM1F TP73 RPS6KA4 ZFPM1 LPIN1 ADGRB3 ME1 DNAAF11 SEZ6L HSF1 ACAA1 GTF2H4 SLC25A46 ERC2 MARVELD3 PER2 HSCB HIP1 FEZF2 TOP3B RFC5 VPS37B MAPT MSH2 CYTH2 ATP8B3 SNRNP200 IFT122 MBTPS1 CORO2B LY6G5B VPS33A NDUFB7 RLF FIGNL2 SCP2 IDE NUP107 ATP8B1 SFSWAP ATXN10 VSIG1 SMG6 ATP5MG TPM1 SPACA6 ANXA7 RYR3 SPAG6 MCM8 CYFIP1 COL20A1 STX4 NASP TMOD3 CD247 ERMN DIAPH2 UBN1 ETV6 TSPO YWHAQ RYBP POLR2D GNPAT CARD10 NDUFV1 ARHGAP18 ATP8A2 UQCRB MEAF6 ADGRB1 RCCD1 MTA3 GABRB3 TSC1 MSH6 ARHGAP26 RAD18 MRPS22 ADAMTS2 ADGRV1 FAM171A1 GORASP1 SCAF11 RUVBL1 LARP4 YEATS2 STX7 BDP1 KDM5D EIF3B NSD2 TUBA8 TET1 ADAMTS5 GOLGA8B CEP192 COL4A2 NUDT21 DSCAML1 RAB7A CCDC40 L3MBTL1 CHRNB1 MDK ERAL1 MRPS18A IGSF21 BICD1 TFEB UBE2K DDX23 ALDH9A1 VCAN SUN2 PPP1R13B ATM AKTIP TCF7L1 KIF2A CENPM PRKAA2 MARVELD2 WASHC4 ZMIZ2 ETS1 WDR35 PI4KA COL14A1 NIPSNAP2 TAF5L LMNA RPL6 NRXN1 KDM8 CLASP2 UQCC1 ELP1 TMEM80 GFY SEC24D SPDYA MAP1B STMN2 ADAM19 LCP1 USP8 NPTX2 PDZRN3 CADPS2 ARHGEF18 PARP1 SCMH1 LRRC49 GAN RECQL5 B4GALT6 RASGRF1 ATP11A HAPLN1 BCL11B TNXB NOTCH1 SIRAL1 LAMB1 CHD1 ADRM1 TACC1 GAS7 MYO1E SLC2A1 ALDOA AKAP9 PHYH GTF3C3 RYK TAOK2 SPART AHNAK CLASP1 TLE3 PHF10 MITF PTPRF DAAM2 SLC12A6 ATCAY CACNG2 COL5A1 TLE4 AGT NCK2 LRP2 MAP3K7 MID1 COL8A1 LAMC3 SSBP3 DCC COL9A3 TEAD1 SF3A3 MINK1 L3MBTL4 PLCE1 PSMD10 COL9A2 ACAN ESR1 NUCKS1 ONECUT1 MECOM CHD5 DYNC1LI2 PLOD2 GAB1 GNPTAB BSG MDM2 NEDD9 BID PRKN CENPN GAK JAM3 ATPAF1 KGD4 NDUFS8 PAX2 DLC1 PRKACB ESCO1 SCARB2 SIDT2 NLGN4X COL19A1 H2BC15 EPHA4 BAZ2B HIPK2 TIMP2 SLX4 ITGAE CAST UGDH IFT43 KLHL20 RAP1GAP2 HDAC4 SLC26A5 SRCAP LAMTOR5 CELF1 FLNA NPHP1 VCL PITPNB DCTN2 PDZD8 PANX1 ACACB MKLN1 RIC3 SEC24A COPS4 GHRL TRPM1 KDM2A JARID2 COL5A2 ARL2 ELAPOR1 VAMP4 POLA1 SPTBN2 SCARA5 SEH1L SNAP91 DNAJB6 SLITRK3 PLEKHA7 RC3H1 COL18A1 KRT16 GLDN WDR77 TAF5 FLOT2 F5 FZD7 ZNHIT3 GSDMD APOM HEXB MAGI2 NUP205 BECN1 NOD1 PHACTR1 NCKAP1 KCTD8 SATB2 DST HPS5 TNKS DLG1 CYLD VAV2 TREX1 ESPN CAP2 ANO4 SEC24C BRD2 DNM2 COL4A1 CAPN2 H2AC14 ATP10A ARB2A CUL9 BRD8 CACNA2D2 DGKD DAP3 NEBL MMP14 NBL1 ATG2B SEMA3E ADARB1 GEMIN7 ARHGAP44 DSG1 MARK1 ATP2C1 KATNAL2 ABCB4 NTF3 PSMG1 IFT140 ASF1A ANK3 ABCA4 DRP2 DNAH1 SPARC CTBP1 FHDC1 MSRB1 BLCAP SCIN TUBGCP2 INS PPAT DOCK2 SPTAN1 IL1RAP MRAS TCF7 MICALL1 ALDOB MTRF1L PI4K2B TEKT1 PAK6 STK4 AGFG1 SUV39H2 STOML2 SYNJ1 HLTF APP VIL1 BABAM2 CLN8 XRCC3 EYA4 SDK2 BCL6 COPS3 RPA1 UXS1 MAX PRDM13 LUM ACTL7A IQCB1 COMP ATG16L1 BTBD3 UNC13A CFAP52 ORC3 H2AC6 COPS5 USP36 PRKCZ AKT3 HDAC8 RTN4RL2 CTNND2 CNMD GLI2 SLITRK6 SLC12A5 TRAPPC2 ADAM10 ICAM2 TAOK1 FAT1 SEC24B RTN4R PKP2 TNR NUP153 SEC16B BUB1B SOX15 SRPK1 CDC42BPB AGK SNX9 MPP2 TAP2 SYNE1 ATP8B2 OGT DYDC2 FARP1 TMEM107 ARHGEF4 TRAPPC2L DPEP3 SCTR PDZD11 TTC19 MYLK DERL1 PTPRZ1 LAMC1 PAFAH1B1 EGFLAM MTCL1 TFDP1 SPAG5 RAB5B VWF ARID1B NDN PXDN TRDN CSNK2B DAB1 DYM BRF1 HCFC1 TRAK2 WDR81 TMEM175 MRPL18 PTPDC1 TRAPPC9 RHOH NRF1 SLC12A4 SMYD3 CD34 B9D2 AP2A2 PER1 CCT2 H2AZ1 CAMSAP3 SMARCA2 PLXNA4 SH3KBP1 MYO5A SUPT6H PTK2B HIRA ODF2L EPHA2 BAIAP2 CCDC47 COL25A1 BCL2 SDK1 CAV1 NRCAM AKT1 CRIPT CTNNA2 UBE2N SSH1 MID1IP1 BIK TFIP11 GATA1 GOLGB1 PCDHB3 PLXND1 FERMT3 CTHRC1 HP1BP3 TEX264 BAHD1 BLOC1S1 SPATA13 NME5 TRIM27 CAPN9 MVB12A XKR6 TRPM2 FRMD3 ABCE1 HGSNAT SLC7A6 PDS5B PRPF6 SPO11 OPA1 RHOC WHRN IGSF22 TNFRSF11B SGO1 RPS23 DNAJC6 PIPOX PDSS2 USP22 TMEM108 BRWD3 ELMO1 HSPD1 TSPYL5 NTN4 PADI6 ARHGEF26 DEDD2 GFOD2 KANK4 NOX4 BCL2L1 SHMT2 DAB2IP PLEKHG2 PLTP DNMT1 GPX3 CACNB1 HES1 MYCBP2 CDH15

Column: Table_1.XLSX-1i-Unnamed_2
Caption: and ST trials, identified a list of 7,612 significantly differentially methylated CpG positions (DMP’s) (**Supplementary Table 1a**)  Click here for additional data file
Genes (138): MAPK6 BMP5 CAMK2B EEF2K NTRK3 VEGFA BCL11A WNT3 INPP5F ADAM10 PACSIN1 ADGRB3 FBXW8 NGEF NSMF PTPRF DNM2 NLGN1 FGFR1 PAFAH1B1 AGT MAPT RAPGEF1 PLXNA3 SEMA3F MAP3K13 CNTF GFI1 ARHGAP44 EPHB2 SEMA4D PLXND1 NEUROG3 DAB1 PTPN9 DAB2IP RAB21 AKT1 SHANK2 PLXNB3 ADCYAP1 LINGO1 IL1RAPL1 SEMA4C RTN4R PTPRG MARK1 WDR36 HECW2 UNC13A SEMA6A PTPRS CSMD3 FSTL4 TENM3 CDH4 STMN2 CERS2 MYO9A RAP1GAP2 RYK MYCBP2 FGF13 PPP1R9A UST BAIAP2 PLXNA2 MACF1 SIPA1L1 SEMA5A NRCAM MDM2 ATP8A2 PPP3CA RGS2 MAP4K4 PDLIM5 DLG5 FKBP1B RTN4RL2 GORASP1 SNAP25 GDI1 OPA1 MOV10 NCK1 MDK SARM1 NEURL1 PLXNA4 CIB1 ACTR2 SEMA3E PRAG1 MAGI2 KLK6 MAP1B UBE3A PLXNB2 ITGA6 CAMK1D PLXNA1 TRAK2 ALK OSTN DKK1 CDKL5 RASAL1 CHODL CAPRIN1 PREX1 NGFR CTNNA2 TSC1 PRKN LRP1 CYFIP1 KALRN POU4F2 NTRK2 CUX1 FEZF2 SPART EFNB3 EPHA4 TNR GAK SCARB2 SEMA3B BRSK2 SYT4 ZFYVE27 BDNF ISLR2 PTK2B SDK1 RIMS1 DCC

Column: Table_1.XLSX-1j-Unnamed_2
Caption: and ST trials, identified a list of 7,612 significantly differentially methylated CpG positions (DMP’s) (**Supplementary Table 1a**)  Click here for additional data file
Genes (941): TEAD1 ADGRB1 DERL1 SORBS2 XKR6 TRPM2 NPTX2 NDUFB7 SEC31A BAHD1 VPS37B PPM1F HES1 KRT16 WDR35 PKP2 DNMT1 FERMT1 PER1 MYLK SCP2 ANO6 SYCE1L DYNC2I1 NSD2 ARHGAP44 DYNC1LI2 CORO2B TSC1 DNMT3A RC3H1 CCT2 UBE2N TRIM27 RAP1GAP2 GLI2 SLC7A6 CSNK2B HIP1 IDH1 MVB12A NSFL1C ITGA8 PLTP PDZD8 ABLIM2 MRAS CYTH2 SOX15 BCL6 RPA1 FHDC1 PCID2 ALDOA HTRA1 SPART ERAL1 SMG6 FIS1 EYA2 PRKAR1A NRCAM SLITRK2 DYDC2 TCF7L1 BRD2 SLC18A3 TENM4 AURKB MDM4 RTN4R CCSER2 NTF3 SCIN RAD18 EYA4 PI4K2B MARVELD3 DYSF CIAO3 PITPNB THSD4 SH3KBP1 B9D2 ARHGEF18 HYDIN EPAS1 UBE2K ARPC3 DNM2 JADE1 USP8 UBR2 TLL2 NTNG1 GAN RYK BDP1 VCAN YWHAQ SLC26A5 BRSK2 OGT NME5 UBE2D3 TLE3 NEURL1 DIAPH2 PDSS2 DKK1 FBN2 TBL1X PIWIL1 COPS5 ERC2 FUNDC2 DAAM2 NCK1 ANK3 MTA3 NUDT21 PCGF3 FZD7 PAFAH1B1 COL18A1 PTPN1 RBFOX2 EZR TUBA8 CAPN2 HJURP SGO1 TFEB SNAI2 SLC2A1 MPP2 KIF24 NBL1 SEC24B WDR77 SPTAN1 MMP20 FMN1 ICAM2 PREX1 MRPL18 CELF5 ATP8B3 GABRB3 PIK3C2A PAX2 ATP8A2 EPN2 DNAJB6 GTF3C3 PHF10 CENPM SNCB SPICE1 FLNA ALDH9A1 SEC24D BAIAP2 AP2A2 FAF2 CHD1 STX1A COL20A1 CACNA2D2 RHOC SRPK1 ALDOB DNAAF11 TAOK2 IFT172 HGSNAT IDE PTPRF ATG16L1 GLDN SIN3B FCHO2 ACOX3 GRM5 GSDMD WNT3 ADAM10 H2BC15 AHNAK NAV1 GFY RPS19 MMP14 PLXNB2 LPIN1 FEZF2 TBCK SNX9 SLITRK3 GABARAPL2 GPX3 RTN4RL2 NCOR1 MTRF1L UBTF MMP9 ACAN LUM CCDC47 KCNC1 SNAP25 OLFML2A CORO1B ATP5MG FLOT2 BID ME1 HSPD1 C1QTNF5 GPHN MACF1 ABCB4 SPACA6 FIGNL2 KDM8 HPS5 SYP HSCB DNAH8 EDC3 EPC1 SUV39H2 KLF7 PDCD6IP COL9A3 BRF1 PTPRZ1 AGT HDGFL3 COPS4 PEX11B KANK4 NUP153 FMN2 HNRNPA2B1 MAP3K7 BLOC1S1 CNMD SEZ6L EPB41L3 IFT43 LIMCH1 PXDN MBTD1 KDM2A COPS3 NUCKS1 FGD5 TENT4A RFX4 NDUFA6 PTPRK SSH2 PPAT AGO2 DNAH1 TRPM1 BICD1 KGD4 CHRNB1 ZMPSTE24 MYO9A MINK1 HDAC8 POLA1 ONECUT1 PARD6G UQCC1 TFIP11 SLITRK6 RAB5B PLXNA4 ARID1B KCTD8 ATP8B1 USH1C IL1RAP DCTN2 IGSF21 ALOX5AP CAV1 HIPK2 PRKACB LIPC RYBP MSH2 PAX6 ATP11A ZFYVE27 CCNE1 MMP13 MSL3 HELLS CTNNA2 SOD1 LY6G5B PSMG1 UVRAG FRMD3 VIL1 GATA1 MECOM CHD1L ATCAY HDAC4 TTC39C SART1 POC1A SLC12A4 DROSHA IFT122 CDH15 SURF4 ATP5PF PANX1 SATB2 PLCE1 NPHP1 TNXB CTNND2 PDZRN3 BCL11B UNK ICAM1 PPL AKTIP CLASP1 KCTD21 ANO4 BLOC1S6 MITF CLDN9 BANF2 DDO PTCD2 RPS23 CIBAR1 PTK2B CHD7 RPL6 SDK2 NLGN4Y NAV2 STK4 ADCYAP1 TBPL1 ABCE1 MYO5A BAZ1A E2F4 SMTN NRXN1 LOXL2 S1PR1 NLGN4X TACC1 CTSS VILL CDH4 VPS54 LSR DYM CHEK2 CD34 PPP1R13B DAB1 LAMB1 PLXND1 GAPDH F5 NRF1 WIPI2 HOOK1 SRCAP ADARB1 ELP3 ANO3 RBM5 NASP COL23A1 TMEM80 DPEP3 WT1 TOP3B MAEL TLL1 NDUFS8 ITGA6 GPER1 TNR COL19A1 ARB2A UNC13A LEMD3 TPM1 SLC25A46 ARHGEF10 SPATA13 SIK3 SKI TSNARE1 C5AR1 ADGRB3 INTU LAMA1 MRPS25 STX4 SDK1 RIC3 SEMA6A MYCBP2 KIF11 RCBTB1 PACSIN1 AUTS2 KIFAP3 HAPLN1 RPS27 SLX4 TAOK1 DOCK1 HES5 DSG2 SIRAL1 KLHL20 ATP10A ATL3 PLEKHA7 EP400 GRB7 CTRB1 SLC12A6 COL11A2 GTF2E1 CAST DGKD ZRANB3 COL14A1 KATNAL2 SYT4 TRAPPC2 FGF13 NLGN1 MRPS18A TMEM126B PLS1 SPAG16 HCFC1 ACAD9 ESCO1 IKBKB BCL2 CENPN EIF3B SSH1 SYNJ2 HSD17B10 HEG1 MMP2 PRKN GORASP1 ESR1 ZNF462 RPTOR SMYD3 BAZ2B PLEKHA1 GAB1 FBXW8 HSF1 CTHRC1 H2AC14 TEKT1 BLCAP GAK BDNF KCNA2 MTCL1 PIPOX LRP2 TMEM108 MBTPS1 GOLGB1 MSRB1 USP39 MID1IP1 PRDM16 TREX1 NDN LLGL2 HAUS4 SHANK2 AKAP9 UBN1 XRCC3 PRDM13 KDM2B LAMTOR5 EPRS1 SPECC1 HIRA CCNB1IP1 COL5A1 MYO1E COL8A2 ZMIZ2 HERC1 RCCD1 CFAP52 PDLIM5 ATP9A AKT1 PKP4 SPAG5 TNKS TRDN NPHS2 H2AZ1 LRRC49 WHRN NDUFA11 FARP1 ATPAF1 ADAMTS5 LAMB3 USP22 DAB2IP EPS15L1 SUN2 LAMC1 CADPS2 ITGB8 IGSF22 CLN8 YEATS2 WNT7B GNPAT ATM VSIG1 RPL10 ZPBP2 PER2 PXN KIRREL1 RFC5 NUP205 MRPL24 HP1BP3 BCL2L1 ASXL1 TET3 RPS6KA4 COL8A1 SNRNP200 ACTR3B KIF20A SIPA1L1 ETV6 HLTF EPB41L1 RAB7A PRPF6 COL4A4 RTTN SEMA5A JARID2 COL25A1 CHD5 TP73 MAP4K4 ATXN10 PLSCR1 DDIT3 MARVELD2 ABRAXAS1 BRD8 DNAJB13 CUL9 BSN PTPA GALNT11 WDR74 DSG1 PLOD2 UXS1 MSH6 SCTR LAMC3 GTF2H4 ADAR SLC12A5 SUPT3H ALS2CL STX7 EPB41L4A VPS41 SEH1L ITGAE KNL1 RECQL5 MBD2 BECN1 PPP1R9A ACADL RPS7 DOCK10 CYFIP1 FAT1 ABLIM1 TDRD9 ABCC4 BIRC2 ERMN ORC3 VAV2 TCF7 APP EPHA4 BNIP3 PSMD10 DLC1 GHRL TLK1 MIGA2 EGFLAM HOOK3 NOTCH1 ANXA7 CIB1 RASEF BRDT SIDT2 DYNC1H1 IGF2R CPAP TTC19 SPAG6 NCKAP1 SEC24C ARL2 BTBD3 PADI4 L3MBTL4 PADI6 TAF5L DLG1 SCMH1 MID1 GNPTAB PRKCA GCLM ARHGEF26 BCOR BRWD3 FBLN2 ABCA4 VAMP4 CCDC40 PI4KA MARK1 BUB1B SHROOM4 TIMP2 NOX4 SCARB2 PRKCZ AP1M1 ACAA1 CAPN9 APOM ESPN TTLL6 ADAM19 EPHA2 KCTD5 SNU13 PSIP1 MEAF6 USP7 ACTL7A DAB2 MKLN1 ADAMTS3 TCF7L2 RADIL SF3A3 NTN4 SPTBN5 DSCAML1 VAPB UQCRB COL4A5 DST CAND2 GABPB1 TUBB MRPS22 SMC4 PAX7 TAP2 CD247 ABR GEMIN6 COL5A2 CTBP1 ATP8B2 DLG5 SCARA5 CYLD PDZD11 TAPBP EED SYNE1 LCP1 KRT9 CHRM2 MCTS1 PDS5B TSPO BCCIP SETMAR TEX264 CLVS1 KCNB2 COL4A2 B4GALT6 RYR3 ARHGAP18 H2AC6 A2M IQCB1 COL4A1 CDC42EP3 SNAP91 ADGRV1 EIF3D SKAP1 FERMT3 ETS1 WASHC4 CCP110 SMARCAD1 FARP2 NUP107 CLASP2 BABAM2 BOD1 DCTN1 SNX2 FAS DMKN ADAMTS2 MCM8 GJA10 SPATA18 HEXB WDR81 CELF1 GEMIN7 GAS7 RUVBL1 PNPLA2 NOD1 TNFRSF11B VTI1A SPAM1 JAM3 SYNJ1 STOML2 SEC16B MAPT SEMA3E CACNG2 RASGRF1 KIF18A IFT25 DAP3 ASF1A DNAJC6 NEDD9 EIF2S3 MAP7D3 NEBL ACACB AGFG1 ACTR2 L3MBTL1 KALRN ADRM1 PCDHB3 MICALL1 VPS33A BSG TMEM107 UGCG KCNF1 ZNHIT3 FAM171A1 ZMIZ1 STMN2 KLK2 DDX23 DHX9 RIMS1 DEDD2 PLPPR4 SPARC ITGA4 LMOD2 ATP5MC2 POLR2D ALS2 PHYH TRAPPC9 MYOM2 NTN3 NLRP1 MAX NIPSNAP2 UGDH ZPR1 ARHGAP26 MAGI2 DSP INS VCL ATF2 MDM2 ATP2C1 ERN2 SMARCA2 CDC14A PARD3 TICAM2 OPA1 DLG2 SUPT6H MAP1B AKT3 CARD10 BIK SFSWAP EIF3F MYH10 DCC SPDYA PROX2 EFHD1 COMP PLSCR3 ATG2B TSPYL5 SSBP3 H4C7 TRAK2 ITGB4 PTPDC1 KDM5D SNAP47 CRIPT KCNA3 HDAC7 LARP4 ELP1 AGK TLE4 ELAPOR1 VWF GEMIN4 NCK2 COL6A2 DTNBP1 CAP2 NDUFV1 KIF23 LMNA CNTNAP2 PARP1 BRIP1 TFDP1 IFT140 TAF5 WRAP73 IL1RAPL1 TMEM175 RHOH ELMO1 TJAP1 TUBGCP2 EPHB2 PLEKHG2 CBY1 KIF2A ZFPM1 MICAL3 TMOD3 PAK6 USP36 DRP2 TADA2A TET1 TRAPPC2L SLC6A1 MDK TEN1 POLA2 SPTBN2 GFOD2 SCAF11 DNER ST14 KDM3B SHMT2 ODF2L PHACTR1 CAMSAP3 NPHP4 CEP192 SEC24A PRPF19 PRKAA2 RLF GOLGA8B RICTOR SPO11 ZNF830 CACNB1 COL9A2 ARHGEF4 CDC42BPB DOCK2
